Paper: PMC2724974
Source: Rummagene, which extracts columns of genes from supplementary tables. Genes are given as human symbols even where the study used another organism, and not in the table's order.

Column: msb200944-s3.xls-overview-RBP_Catalogue
Caption: GSEA Results for RKO HuR Targets
Genes (291): KRR1, CPEB4, RBM6, TDRKH, DGCR8, ADARB2, EIF3B, SYNCRIP, MEX3D, PPIE, RBM12B, IGF2BP1, PDCD11, PCBP3, TUT1, SNRNP70, GPATCH4, CARM1, PCBP2, ZCCHC18, STAU2, STAU1, ACIN1, RNPS1, CELF1, SRSF9, U2AF2, LSM6, NOVA2, AGGF1, PTCD2, RBM19, AGO3, SF1, PABPC5, EIF4H, HNRNPA1, RBMS3, HNRNPD, NXT1, DPPA5, SRSF5, ZNF638, EIF4A1, ESRP2, SRSF6, EWSR1, RBM38, DCLRE1B, PRKRA, RDM1, AKAP1, NELFE, HNRNPC, TRA2B, ALKBH8, CNOT4, SRRM1, PPIL4, BOLL, PTBP1, RBMS2, RBM11, PTBP2, KHDRBS3, RBMY1A1, NCBP2, PABPC1, HNRNPDL, RBM7, KHSRP, RBFOX2, ELAVL2, RPS3, PCBP1, HNRNPR, AGO2, SF3B3, SNRNP200, DUS2, CSAD, CNBP, THUMPD3, PNPT1, SCAND1, ASCC1, ZFP36, SLC6A8, ADAR, LRPPRC, HNRNPH2, SLTM, MYEF2, ESRP1, TOP3A, ELAVL1, U2AF1, NUP98, TRNAU1AP, DROSHA, DNAJC17, CELF4, PTBP3, SAFB2, RNPEP, KLHL3, SFPQ, RBM39, MAK16, ELAVL3, RBM22, SF3A3, NUCLEOLIN, CELF2, ANKS1A, RNPC3, RBM18, TRMT2A, SRSF11, HNRNPLL, NOVA1, PRMT2, SF3B1, PRMT6, ZCRB1, RBM8A, MRPL44, TFIP11, LSM7, PRMT3, RBM5, ZRSR2, ALYREF, SRSF10, TDRD7, HNRNPH1, ELMOD3, RBMS1, ANKHD1, ZCCHC17, NCOA3, TARDBP, SAFB, KHDRBS1, RBM17, RBM14, FMR1, SCAF8, SUB1, DND1, SNRPG, HNRNPA3, COPS5, PEG10, RBM15, QKI, RBMX, TNRC6C, AGO4, FUBP1, RBPMS2, EIF3G, ZCCHC13, CPEB1, MATR3, NONO, GRSF1, TARBP2, NOL8, RBM3, PRPF18, SART3, PSPC1, PCBP4, SREK1, CIRBP, SNRPF, SF3A1, GPATCH1, SRSF2, SNRPB2, PRPF8, TIA1, POLDIP3, PABPC4L, CSTF2T, DDX39A, RBPMS, ZCCHC10, HNRNPM, NXF1, HNRNPF, SCAF4, CPEB2, SSB, SNRPA, RANBP3, PIWIL2, ELAVL4, GLE1, KHDRBS2, ZCCHC4, BICC1, RBMX2, SF3B4, SYNJ2, TGS1, HNRNPL, TNRC6A, DAZL, ADARB1, NXF2, PPARGC1A, SUPT6H, RBM28, HNRNPK, HTATSF1, LSM3, TAF15, SNRPE, LARP6, PRMT1, RBM34, HDLBP, ZFP36L2, TLR5, RBM12, RBM15B, MSI1, PPRC1, ZFP36L1, DHX9, DICER1, CELF5, RALY, PTCD1, IGF2BP3, NUDT21, RPL5, FUBP3, HNRNPA2B1, CPSF1, RCAN2, SRSF7, MSI2, PUM2, CELF3, RBM4, THUMPD1, PABPN1, CHERP, RBM10, PUM1, MEX3C, HNRNPAB, TIAL1, RBM27, SON, SRSF4, NIFK, SNRPA1, PIWIL1, PPARGC1B, PRMT8, BRWD1, CSTF2, STRBP, DDX19A, ENOX2, PRPF3, FUS, DAZAP1, LSM4, DHX30, ZCCHC12, NUP88, SETD1B, CDC40, TRAF6, COL4A3, SPEN, CELF6, ILF3, MEX3B, GPANK1, EIF2AK2, RBFOX1, AFG3L2, CRNKL1, SRSF3, UHMK1

Column: msb200944-s3.xls-overview-RBPs_Expressed; msb200944-s3.xls-RBPs_0hr-GENE_SYMBOL; msb200944-s3.xls-RBPs_4hr-GENE_SYMBOL; msb200944-s3.xls-RBPs_12hr-GENE_SYMBOL
Caption: GSEA Results for RKO HuR Targets
Genes (199): HNRNPH1, HNRNPF, MRPL44, HNRNPD, RBMX2, ZFP36L1, SRSF11, ACIN1, MEX3D, SNRNP70, HNRNPC, ESRP1, SRSF5, SF3A1, SSB, HNRNPA1, SPEN, SUB1, SLTM, NUP88, SYNJ2, CPEB4, RBMS1, CSTF2T, LARP1, PRMT2, RBM7, ELMOD3, PTBP3, CRNKL1, RPL5, ZCRB1, RBM28, FUBP1, DDX39A, DCLRE1B, SNRPB2, NUDT21, ALYREF, RBM4, U2AF1, THUMPD1, POLDIP3, NXF1, KHDRBS1, PRPF18, SREK1, GPANK1, PSPC1, DND1, NIFK, RBM34, ZCCHC10, RBFOX2, KHDRBS3, PPIL4, STAU1, SRSF9, SRSF4, TDRD7, RBM17, PDCD11, TARDBP, ENOX2, SNRPA, SF3B3, MEX3C, HNRNPA2B1, AGO3, ZFP36, STRBP, ZCCHC17, EIF4A1, LSM6, NOL8, HTATSF1, DROSHA, PNPT1, TIA1, COL4A3, NCBP2, NONO, MAK16, TARBP2, DUS2, LSM4, RBM3, FMR1, RBM19, RANBP3, HNRNPAB, PPRC1, SART3, EIF3G, NXT1, PTBP1, TRMT2A, HNRNPR, RBM18, ASCC1, GLE1, SF1, SAFB, PCBP4, LARP6, RPS3, AGO2, PTBP2, HNRNPM, RBM27, U2AF2, RBM15B, LRPPRC, SRRM1, SRSF7, RBM14, PUM1, SRSF2, STAU2, RBM5, NUP98, THUMPD3, RBM22, PPIE, PRMT6, RALY, TRNAU1AP, KLHL3, MEX3B, SFPQ, TAF15, HNRNPA3, CPSF1, PRPF3, SAFB2, RBM12, CSTF2, SCAND1, AGGF1, FUS, SETD1B, SRSF6, CNOT4, RNPEP, RDM1, CHERP, AFG3L2, HNRNPL, PCBP1, HNRNPK, RNPS1, HNRNPH2, TRA2B, TNRC6A, SF3B1, TIAL1, LSM3, RBM8A, DHX30, ZFP36L2, RBMX, ADAR, PRPF8, RBM15, RBM6, SYNCRIP, SNRPE, PABPN1, FUBP3, PCBP3, CELF2, NELFE, SNRPG, ILF3, GRSF1, TNRC6C, HNRNPLL, SUPT6H, HDLBP, CIRBP, COPS5, NUCLEOLIN, ELAVL1, DNAJC17, LSM7, KHSRP, HNRNPDL, SCAF4, DAZAP1, EIF3B, SNRPF, CELF1, SRSF3, SNRPA1, MATR3, SRSF10, PRKRA, UHMK1, DHX9

Column: msb200944-s3.xls-RBPs_0hr-PROBE; msb200944-s3.xls-RBPs_4hr-PROBE; msb200944-s3.xls-RBPs_12hr-PROBE
Caption: GSEA Results for RKO HuR Targets
Genes (201): HNRNPL, SLTM, CSTF2T, ESRP1, SF3A1, RBM5, HNRNPM, SRSF10, GLE1, CRNKL1, FUBP1, PRPF8, ZCCHC17, STRBP, HNRNPLL, DHX30, NUDT21, PPRC1, MEX3C, ALYREF, SNRPB2, SREK1, RBM12, MAK16, ENOX2, PUM1, LSM6, SPEN, SNRPE, RBM15B, ELMOD3, PSPC1, SF1, SUPT6H, HNRNPDL, HNRNPA3, EIF4A1, ANKS1A, NIFK, PTBP3, SUB1, KHSRP, SF3B3, SRSF7, TRMT2A, SNRNP70, RBM19, RDM1, NOL8, NUP88, KHDRBS3, SAFB, DAZAP1, RBM27, FMR1, SNRPG, RPL5, PNPT1, RBMX, PCBP1, CPSF1, AFG3L2, KHDRBS1, PRKRA, MEX3B, SCAF4, HNRNPF, AGO2, NCBP2, SYNCRIP, RBFOX2, RBM22, ILF3, FUBP3, PRPF18, TAF15, TNRC6A, RBM7, LARP6, MRPL44, SRSF2, RANBP3, RBM18, UHMK1, SYNJ2, RALY, SNRPA, STAU1, TARBP2, NXF1, CELF2, HDLBP, LRPPRC, SRSF4, HNRNPH2, PPIL4, COL4A3, PDCD11, ACIN1, SAFB2, SRSF6, HNRNPAB, DUS2, HTATSF1, RBM4, LSM3, STAU2, ADAR, MEX3D, SRRM1, U2AF1, LSM4, RBM34, DNAJC17, RNPEP, NONO, CNOT4, TRNAU1AP, HNRNPA2B1, NUCLEOLIN, ASCC1, PCBP3, U2AF2, CIRBP, TRA2B, RBMS1, ELAVL1, SNRPF, TIA1, RBM3, ZCRB1, HNRNPH1, ZFP36, PPIE, PRPF3, RBMX2, RNPS1, RBM8A, SRSF11, TDRD7, SART3, PRMT2, SNRPA1, THUMPD3, TARDBP, ZFP36L2, PTBP1, CHERP, SRSF9, CSTF2, GPANK1, GRSF1, DROSHA, RBM14, RBM6, NUP98, MATR3, TIAL1, HNRNPR, TNRC6C, KLHL3, CELF1, SETD1B, SF3B1, LARP1, PABPN1, DCLRE1B, SRSF3, HNRNPD, NXT1, RBM28, NELFE, LSM7, SRSF5, ZCCHC10, HNRNPC, DND1, COPS5, CPEB4, PTBP2, ZFP36L1, EIF3B, EIF3G, DDX39A, FUS, PCBP4, AGGF1, POLDIP3, SCAND1, HNRNPK, DHX9, SFPQ, RBM17, RBM15, SSB, RPS3, HNRNPA1, CNBP, PRMT6, THUMPD1, AGO3

Column: msb200944-s4.xls-RKO_HUR_RNP_0hr-PROBE; msb200944-s4.xls-RKO_HUR_RNP_4hr-PROBE; msb200944-s4.xls-RKO_HUR_RNP_12hr-PROBE
Caption: GSEA Results for mRNA targets of microRNAs
Genes (60): PTPN9, ETS1, TMEM9, TBPL1, PSME1, RBBP9, MYBL2, B4GALT2, NUCLEOLIN, PTDSS1, TMSB4X, CORO1C, MAP2K2, LGMN, PDHA1, PPIL2, BSCL2, PFN1, KPNA4, FKBP1A, POT1, NDUFV1, PTMA, DHRS1, STOM, ATF5, RAF1, TPD52L2, UBE2N, CDCA4, BPGM, TRIP4, EXO1, HTATSF1, SPHK2, EFCAB14, CASP7, DUSP3, NAGA, ZDHHC3, ACTG2, ERH, SPAG9, COX6B1, BTF3, RPLP0, BMI1, STOML2, CSNK1E, CYFIP2, ACTB, PPP1CB, EIF4E, ADM, BET1, CTPS1, CREB3, SMS, MED8, MRPS5

Column: msb200944-s4.xls-RKO_HUR_RNP_0hr-GENE_SYMBOL; msb200944-s4.xls-RKO_HUR_RNP_4hr-GENE_SYMBOL; msb200944-s4.xls-RKO_HUR_RNP_12hr-GENE_SYMBOL
Caption: GSEA Results for mRNA targets of microRNAs
Genes (59): BET1, TPD52L2, B4GALT2, POT1, CDCA4, EFCAB14, ERH, PSME1, CTPS1, CASP7, ADM, LGMN, ACTG2, PTMA, MRPS5, RBBP9, PTDSS1, MAP2K2, EXO1, TMEM9, NAGA, TBPL1, EIF4E, SPAG9, HTATSF1, ETS1, BSCL2, CYFIP2, ZDHHC3, ATF5, SPHK2, DUSP3, CREB3, ACTB, STOML2, FKBP1A, NUCLEOLIN, DHRS1, PPP1CB, PDHA1, RPLP0, RAF1, BMI1, BPGM, PFN1, TMSB4X, NDUFV1, CSNK1E, MYBL2, PPIL2, PTPN9, STOM, CORO1C, MED8, TRIP4, KPNA4, SMS, BTF3, UBE2N

Column: msb200944-s2.xls-HuR_Targets-Gene_Symbol
Caption: Processed Values for All Data
Genes (732): YY1, THUMPD1, RBBP4, YTHDF2, JOSD1, B4GALT6, SRSF5, ABCG1, SSH2, SLAIN1, EIF2S3, HCFC1, ZNRF1, ZNF117, ARIH2, SDE2, PNPO, TMOD3, EFHD2, GNL3L, IRF2BP2, KPNB1, GPBP1L1, SPIN1, PPP1R2, P4HA1, SINHCAF, SF1, MRPL44, TAOK3, CLDND1, PDIA4, IRF2BPL, LSM12, ZNF77, SLC17A8, GIMAP6, AASDHPPT, SLC25A46, ARCN1, ZNF189, AEBP2, PLCG2, SNX27, TTLL5, LIN7C, NMD3, TP53RK, PCED1A, ZFC3H1, NUDT4, EDEM3, ZNF607, CD2AP, SSR1, SIAH1, MARS2, EIF1AY, TYW2, GTF2H3, NDFIP2, HK2, FCER1A, FAM241B, CENPH, AZIN1, NOPCHAP1, CELF1, TMEM65, MEX3C, MAP2K1, TRIM8, REST, CIRBP, BRD3, PPP2R5E, CBL, MYOCD, C1orf198, PHF2, CUL5, CSNK1A1, KRTAP17-1, SPCS3, GLIS1, CALM3, PGBD1, ARK2N, CAPZA1, SLC71A1, TACC1, ARPP19, KCNMB3, CD3G, ZNF85, VANGL2, CMIP, BUB3, HNRNPR, LYSMD3, PTBP3, SFPQ, MEX3B, SIRT1, JUND, SPINK1, HNRNPC, PLAC8, SUSD6, SPC25, SLC28A1, C11orf58, TLNRD1, TAF3, SKA1, PPP4R2, DCAKD, CDC73, SNRNP27, PREPL, PGK1, APBB2, SLC16A7, KDELR2, EIF4EBP2, TCF7L2, SOX4, ATP13A3, SCP2, KHSRP, ARHGAP19, PELI2, BPNT2, NTRK1, MACROH2A1, RAB21, ZBTB18, CDK2AP1, YWHAZ, HNRNPUL1, LARP1, XPO4, RAB8B, BBS10, PTBP2, CHST13, PRKCI, TMEM41B, ACBD7, FZD6, FXR1, UBTD2, TWSG1, HMGB1, DUSP11, RYBP, NHLRC2, EIF4E, MMD, NSUN6, RDX, KRAS, TMED10, ELMO1, GNAQ, ADAM10, RC3H1, PFDN2, PRKAG2, KPNA4, KRT78, UBE3A, CXCR4, TGIF1, GMEB1, MTF2, LBR, BCL11A, SPG21, SLC16A1, VAV2, TOX, GOLPH3, BCL10, MAT2B, MAB21L2, MAP4K4, RNF38, HSD17B12, RCC2, SRP54, DR1, CNOT9, PTMA, SERTAD2, C21orf91, GRK3, MAX, NET1, AP3S1, AGPAT5, CSF2, TMPO, CTBP1, TMEM106B, TM4SF4, MTA2, AMFR, PDIK1L, ALKBH5, SRSF1, RBMS1, DENND6A, SPRY1, RIOK1, SLC30A7, TRUB1, KIF5B, ETV6, KIF11, RAB8A, ETV5, MYADM, NUP58, TNF, TAMM41, C5orf15, SRRM1, G3BP2, CAND1, MAP2K3, CDK10, GOLT1B, PDCL, PABPN1, EIF2S1, RAP2C, CD2BP2, RPRD1B, OSTM1, TMEM248, PPP1CB, FCER2, LCP2, ARL5A, ANGEL2, SREK1, MKNK2, CPNE3, DIPK2A, MAK16, PLEKHA1, CASP2, MMGT1, REEP3, STARD7, ITGB1, SUDS3, NFIA, CEP44, FAM111A, ACTB, YTHDF1, NUCLEOLIN, RTL9, FNBP1, DENND4A, FBXO3, ZFR, NEDD1, TMEM167A, TMEM132B, DMRT2, RSPRY1, NAA50, RBM3, MOB1A, NFYB, VGLL4, FAM91A1, ZNRF2, CSTF2T, FGFR1OP2, MTURN, FAM76B, MAGEB2, GSK3B, PRELID3B, COX7A2L, ST13, CCNG2, DDX17, MED28, ZFP91, LEF1, SLC25A24, CCNI, UBE2W, TM9SF3, HMGB2, DHX58, QKI, CHSY1, FBXO46, NAP1L1, SEPSECS, RPIA, KLHL15, ZNF217, ZNF573, ANP32A, PSMD11, FKBP1A, CELF2, CHIC2, ZFP36L1, CNOT6, CXADR, PELI1, PRIM2, GRK2, SP3, GCH1, DCUN1D1, ZNF292, B4GALT5, OBI1, PRRC1, PIP4P2, TFAP4, AP1AR, CLINT1, PPP1R12A, BTF3L4, UFM1, PHF20L1, MARK2, RIMKLB, SBNO1, MYO1G, ABCB10, TMEM9B, NETO2, TMEM267, CHST11, EGR1, MYB, GMFB, RAB6A, MLEC, PCBP3, ISCA1, COG6, GLCE, RSBN1, DPY19L1, SRSF6, MIDN, AFF1, SPRED1, ZNF22, HNRNPU, GMCL1, TAPT1, PFKL, LSM14A, LANCL1, SLC24A1, GBE1, GNG4, CHEK1, NIPSNAP3A, PCNP, MICB, E2F3, MBNL1, BRD4, FOXP1, ZNF43, NFAT5, SDCBP, WDR43, WEE1, COTL1, WASF1, HP1BP3, ZMPSTE24, RRM2, TXNRD1, ZFP36L2, LMNB1, PDS5A, ABHD13, GSR, MTHFD2, SMS, PHLDA1, CA8, UGDH, PCGF3, ABHD10, RABL2B, TMEM64, DAZAP1, CEBPG, TMED7, PAFAH1B2, CYRIB, YBX3, SPCS2, SRSF9, GABPB2, SAR1A, OTUD6B, CYB5B, SFT2D1, MMS19, ZWINT, ANAPC16, SUMO2, ATF2, LTB, USP14, PPIG, HMG20A, GATAD2B, TTI2, SGO1, PSMD10, B4GALT3, SET, TMEM170A, COQ7, DNAJA2, FCHSD2, HMGN2, EIF4EBP1, OR3A2, CEPT1, CEBPA, SEC23A, CGB1, HNRNPH1, RABGAP1L, CASD1, SEMA4D, GFPT1, ARID1A, ATP6V1A, ANP32E, WDR36, NRAS, NFYC, NKAPD1, GREB1, CSNK1D, CDCA4, STRN3, ADGRE1, METAP1, MSI2, DUSP5, OXSR1, PRKAR1A, PCBP1, RB1, FYB1, GCA, AKIRIN2, PRDM11, CDKN1B, RUNX1, SPG7, MSL2, ATP2A2, SNX3, CHTOP, PITPNB, CTDSPL2, VASP, CENPE, PIM1, MTMR6, RAB18, XPR1, POP7, TLE5, HELZ, PDF, PPP1CC, FUBP1, KLHL8, BRD2, ALYREF, CTBS, CANX, BARD1, TOP1, RBM27, ZC2HC1A, HIPK1, BLOC1S6, PABIR2, RO60, UHMK1, FMR1, TMEM97, TERF1, NONO, STARD4, FXN, TNFAIP8, POGZ, PBX2, SLC71A2, ZNF273, BNIP2, ZNF708, NEIL2, CD164, LUC7L2, WTAP, BBX, RYK, TSNAX, TSPAN13, CAPZA2, MICALL2, THEMIS, RBPJ, BARHL2, SMN1, TAF12, ARPC5, TULP4, AHCYL1, VAV3, TMX1, SLC25A32, CRLF3, SALL3, RAN, ARL6IP1, CEP57, P2RY11, CDK6, STYX, TMED2, CSK, FABP5, TPM3, C6orf62, CSGALNACT2, SEPTIN7, PTDSS1, BET1, TMX3, CEMIP2, ASXL1, PTPN11, UBE2C, RTF1, RNF2, ELAVL1, TUBGCP3, MRPL42, CAAP1, OPA1, ADAMTS3, ZC3HAV1L, GLS, LPGAT1, ITM2A, CPN2, UBE4A, ZFAND1, VPS36, VCX2, ATAD1, FKBP5, TRAM1, RNF138, PCMTD1, RPRD1A, PAN3, DCK, LZTFL1, GLOD4, BNIPL, CDC42, ZSWIM6, B3GNT2, PPP1R15B, HAUS2, TCEA1, NBN, RFK, IMPA1, NPTN, SLC2A3, EFCAB14, TRMT5, ZNF18, SMARCC1, DCPH1, APIP, RBM15, YTHDF3, SUGCT, CMTM6, PSME3IP1, BCL11B, RNASEH1, LYPLA1, CORO1C, PMAIP1, VRK1, MAPRE2, CD1E, TIAL1, RICTOR, GMCL2, SEH1L, SLC22A3, TTYH3, IRF2, FHIP2A, TLE4, SRD5A1, EDEM1, PAK2, GATAD2A, RAB2B, RC3H2, SYNCRIP, UBE2E2, HNRNPL, CMPK1, TRA2A, PPM1K, IER3IP1, MRPL46, PTP4A1, TP53AIP1, RTL5, PPP6C, HELLS, CAMK2D, SNRNP40, LRP12, FOXN3, UHRF1, NUCB2, GRPEL2, BNIP3L, UGCG, HDAC2, FAR1, ZNF714, ARL5B, TSPYL5, TMEM123, HNRNPA0, TGIF2, AGO2, SSBP3, SUZ12, PPP1R18, DNMT3A, ASAP1, DCAF12, CHRAC1, NAB1, RPS6KA3, NAB2, ARF4, CFAP97, LEPROTL1, G3BP1, NEK7, NRN1, TBL1XR1, TGDS, RRS1, ADAR, ACBD3, PIGM, CSNK1E, CACUL1, CDH2, CPEB4, MOB3A, OTUD7A, YEATS2, CDV3, KLHL22, TRPM7, CSNK1A1L, CNEP1R1, CFAP70, CCNY, MAPK8IP3, MYC, TTC5, SMNDC1, TP53INP1, TMCO1, DNAJB11, EGLN1, ULK1, MEAF6, SP1, MORF4L1, CDC42SE2, TOR2A, ARRDC3, CBFB, POU2F1, RSRC1, ATP7A, ZNF431, NAPG, RAB5B, CSNK2A3, ZMAT3, KDM6B, CDC42SE1, MRPL19, NUCKS1, SUB1, YWHAB, G2E3
